Source: Rummagene, which extracts columns of genes from supplementary tables. Genes are given as human symbols even where the study used another organism, and not in the table's order.

Genes (10): CD44, ALDH1A1, CD24, KIT, CD151, POU5F1, PROM1, CXCR4, NANOG, SOX2
Column: medicines-05-00016.nxml--Marker
Caption: CD24, Epithelial Cell Adhesion Molecule (EpCAM) [195], CD133 [197,198,199,200] and Aldheyde Dehydrogenase-1A1 (ALDH1A1) [201] (**Table 4**)  Main properties of markers of ovarian cancer stem cellsCD133CD44CD24CD117CXCR4CD151EpCAMALDH1SOX2OCT4NANOG

Paper: PMC5874581
